Paper: PMC10233745
Gene lists read by software from the paper's tables and supplementary files (Rummagene). Names were converted to human gene symbols, whatever the organism studied; row order is not kept.

Column: Table1.xlsx-Table_S3-Unnamed_7
Caption: Click here for additional data file
Genes (63): GSTM4, BLTP3A, DPEP3, KCNK7, GNMT, NRBP1, PABPC4, KRTCAP3, LRRC14, PRAG1, SLC5A6, SLC22A5, LCAT, ILRUN, PHLPP2, EIF2B4, TMEM258, PLTP, ZFTRAF1, SLC35G5, ARL16, CLTCL1, MMAB, SLC25A1, PSRC1, CLEC18C, PLEKHM1, ATRAID, XKR6, FADS2, CD6, RPL17, SF3B3, C17orf58, SNX17, MFHAS1, NEIL2, GATM, FDFT1, SPATA2L, SLC22A4, PEX6, CELSR2, TBKBP1, ABO, FAM167A, HP, ZNF664, FADS1, HERPUD1, PPM1G, ADH5, DHX38, MSRA, BLK, BEST1, AFG2B, NPEPPS, DEF6, PCCB, GSTM1, ACADM, POC5

Column: Table1.xlsx-Table_S4-Unnamed_2; Table1.xlsx-Table_S4-Unnamed_15; Table1.xlsx-Table_S6-Unnamed_1
Caption: Click here for additional data file
Genes (9): ILRUN, PSRC1, FDFT1, KCNK7, KRTCAP3, POC5, NRBP1, NEIL2, PABPC4
